Gene lists read by software from the paper's tables and supplementary files (Rummagene). Names were converted to human gene symbols, whatever the organism studied; row order is not kept.

Genes (20): C12orf57, C2, C3, C4A, C5, C6, C7, C9, KRT1, KRT10, KRT14, KRT15, KRT16, KRT3, KRT4, KRT5, KRT7, KRT9, PLAC8, SUPT20H
Column: 13148_2022_1372_MOESM1_ESM.xlsx-Table_S1-Unnamed_1
Caption: outbreak regions of Kahemba, southern Bandundu Province, DRC, were obtained in October to November 20**1**  Additional file 1: Table S1. Sample collection information. Sample IDs were relabeled with "Analysis ID" for improved readability on figures. Cohort specific information, location of sample collection, and age are also provided (average age = 13 years old). Table S2. Beta values of all konzo case and control samples. Beta values for individual konzo samples are labeled columns K1–K16; beta values for individual control samples are labeled C1–C16. Averages for both groups are labeled Average_Konzo_Bvalue and Average_Contrl_Bvalue. Mean for each group is labeled Average_Konzo_Bvalue_Total and Average_Contrl_Bvalue_Total. Table S3. DNA Methylation analysis tools, functions and references. Table S4. Output significantly differentially methylated probes from bioinformatic analysis. Threshold for significance: FDR p value < 0.05, log2 fold-change of less than or equal to − 1 or greater than or equal to 1. Column headers include the Illumina ID (IlmnID), Chromosome Number (Chromosome) and location (Coordinate_start or Coordinate_end), positive or negative strand (Strand), gene name (Name), location of probe to CpG (Group), log2 fold-change value (logFC), and FDR adjusted p value (adj.P.Val). Table S5. Output significantly differentially methylated probes from bioinformatic analysis with immune cell fraction analysis. Threshold for significance: FDR p value < 0.05, log2 fold-change of less than or equal to − 1 or greater than or equal to 1. Column headers include the Illumina ID (IlmnID), Chromosome Number (Chromosome) and location (Coordinate_start or Coordinate_end), positive or negative strand (Strand), gene name (Name), location of probe to CpG (Group), log2 fold-change value (logFC), and FDR adjusted p value (adj.P.Val). Table S6. Cell-type fraction means for Konzo cases and controls. Standard deviation (sd) was calculated for each mean. Column headers include: cell type (CellType), cohort specifics (Condition), mean (Mean), standard deviation (sd), and Upper (mean + sd) and Lower (mean-sd) bounds. Table S7. Output significantly enriched GO Terms. Threshold for significance: p value < 0.05. Column headers include the GO ID (ID), GO Term Description (GO Description), absolute log10 p value (abs_log10_pval), log10 p value (log10_pval), p value (pval), and genes associated with GO ID (genes). Table S8. Targeted methylation analysis results. ProbeID: Illumina probe IDs; Genes: Associated genes; Transcripts: Associated transcripts; Chromosome: chromosomal position; Region: Regions in the chromosome that get affected; %MethylationDifference: Difference in methylation percentage; logFC: Difference in log (base 2) fold change; p value: associated p value

Genes (56): ABCC4, AGGF1, AHRR, AKAP12, AOPEP, ARHGAP10, BAZ1A, CASP9, CBX3, CCDC85C, CDH10, CSMD2, CYP4V2, DTNB, DYNC1I2, EHMT2, ETV5, F7, FBXL20, FGF8, FN3K, GABRB2, GALK2, GBP1, GET3, H2BC18, H2BC3, IFI35, KCNJ2, LYRM7, MCF2L2, MDGA1, MELK, MRPL16, NOL4L, NUDT6, OGFR, OS9, OXA1L, PAPOLA, PDCL, PNPT1, PNRC1, RAB5B, SLITRK2, SPATA13, STMN1, TRAPPC10, TRIM27, TTC5, TWF1, UBAP2L, WDFY3, WNT5A, ZDHHC20, ZNF718
Column: 13148_2022_1372_MOESM1_ESM.xlsx-Table_S4-Unnamed_5

Genes (248): ABCA13, ABCC4, AFDN, AHRR, AKAP12, AMBRA1, AMPD3, AOPEP, ARHGAP10, ARHGEF12, ARID4A, ATF6, AZIN1, BCL11A, BICD1, BIRC3, BMPER, BRSK2, BTAF1, BTBD9, C5orf24, C8orf33, CBX3, CCDC6, CCDC85C, CD164, CD48, CDC25B, CDH23, CHST10, CLCN4, CLOCK, CMC2, CNKSR2, COL1A2, CORO6, COX17, CRIM1, CRMP1, CSMD2, CSMD3, CTBP2, CTIF, CUX2, CWC27, CXXC1, CYP4V2, DDX25, DHX9, DIP2B, DKK3, DLC1, DMTF1, DMXL1, DNAJC8, DOCK10, DPYSL3, DTL, DTNB, DYNC1I2, DYNC2H1, EHMT2, EIF3F, ELOVL5, EMP2, ENTPD4, ETV5, FAM170B, FAM221A, FBXL20, FBXO11, FGF8, FN3K, FNDC3B, FOXK1, FOXP1, GABRB2, GALK2, GAREM2, GAS7, GATD1, GBP1, GDI2, GET3, GLB1L2, GLIPR2, GPC5, GRID2IP, GSG1, H2AC15, H2BC18, H2BC3, H4C4, HBS1L, HELZ, HERC2, HES5, HIP1R, HIVEP2, HIVEP3, HLA-DMB, HLA-DQB1, HLA-DRA, HLA-DRB5, HOXC10, HS2ST1, IFI35, IL15RA, IPCEF1, IRAG2, ITLN1, IVD, KDM5C, KHDRBS3, KIF11, KIF14, KLF6, LAPTM4A, LGALS8, LHX6, LPGAT1, LRP1, LRRTM4, LYPLA1, LYRM7, MAGI1, MAP6, MAPK15, MAPRE1, MBNL2, MBTD1, MCF2L2, MDGA1, MDP1, MED16, MED27, MEF2A, MEIG1, MELK, MICB, MLH3, MPHOSPH8, MRPL16, MYH15, MYH9, MYO1F, NBR1, NEMP1, NIN, NIPSNAP3A, NMRK2, NOL4L, NSUN2, NT5C3A, OGFR, OS9, PBX3, PHLDB1, PIGS, PIK3CG, PNPT1, PNRC1, POLK, POLR2K, PPP1R11, PPP3R1, PRDM8, PRIM1, PRPF19, PRRC2B, PRTG, PSMA3, PSMD13, PTPRZ1, RAB35, RAB40B, RAB5B, RMDN3, RND1, RPP14, RPSA2, RSPH4A, RUFY1, SCFD2, SDCCAG8, SGMS1, SH2B1, SHC4, SHISA3, SLC12A6, SLC17A5, SLC25A42, SLC38A1, SLC4A8, SLCO6A1, SLITRK2, SLU7, SMAD6, SNRNP48, SPATA13, SRGAP3, SRGN, ST3GAL3, STAU2, STMN1, STYX, SULF2, SUN2, SYT1, TAX1BP1, TBC1D20, TCEANC2, TCHHL1, TDRD6, TDRKH, TIMELESS, TLR3, TRABD2A, TRAPPC10, TRIB2, TRIM22, TRIM27, TRIM39, TRIO, TRMT10C, TWF1, UBA3, UBE2D3, UBQLN1, UBR3, UNC5D, USP32, VIPR2, VPS13B, VTI1A, WDFY3, WDR41, WNT5A, ZDHHC14, ZDHHC20, ZFP64, ZNF155, ZNF354B, ZNF506, ZNF518A, ZNF718, ZNF76, ZZZ3
Column: 13148_2022_1372_MOESM1_ESM.xlsx-Table_S5-Unnamed_5

Paper: PMC9764695
